Paper: PMC11372756
Gene lists read by software from the paper's tables and supplementary files (Rummagene). Names were converted to human gene symbols, whatever the organism studied; row order is not kept.

Column: jp4c03468_si_001.pdf-2-S18
Genes (7): RPS19 RPS20 RPS21 RPS23 RPS24 RPS25 RPS5
